Gene lists read by software from the paper's tables and supplementary files (Rummagene). Names were converted to human gene symbols, whatever the organism studied; row order is not kept.

Genes (7): IL6 IL4 IL10 TJP1 OCLN GAPDH MUC2
Column: 13567_2024_1321_MOESM3_ESM.docx-0-Primer

Paper: PMC11112776
